Source: Rummagene, which extracts columns of genes from supplementary tables. Genes are given as human symbols even where the study used another organism, and not in the table's order.

Genes (7): ABO, SCARA5, ST3GAL4, STX2, STXBP5, TCN2, VWF
Column: v1.xml-Table_4-Closest_gene_s

Genes (15): ABO, ARFGEF2, ARHGAP9, BID, CORO1A, DHRS2, DUSP15, GRAP2, MYO5C, NRXN2, PHOSPHO1, PKD2L1, SURF4, TRIM71, TRIM8
Column: v1.xml-Table_5-Gene

Paper: PMC7274883
